Paper: PMC10875281 (part 2 of 2)
Source: Rummagene, which extracts columns of genes from supplementary tables. Genes are given as human symbols even where the study used another organism, and not in the table's order.

Column: cbm-21-083-s003.xlsx-Sheet1-Unnamed_37
Genes (84): NR3C1 MYD88 TLR3 CCL5 CSF1 NOS2 CXCL1 SELE ITGB2 CCL13 CXCL10 LY96 CCL16 PTGS2 CXCR4 CXCL5 CD40 FOS BCL6 IL1RN CCL8 CRP C3 IL6 TNF TLR5 CD14 CXCL8 CCL19 LTB C3AR1 IL5 IL1RAP CCL3 CEBPB TNFSF14 NFKB1 CD40LG IL1B CCR1 IL6R TLR4 TLR1 CXCR2 TLR7 CCR2 IFNG LTA FASLG CXCL9 IL23A IL1R1 CCL21 TLR9 CCL22 TIRAP IL17A IL15 CCL24 TLR6 CCL17 IL23R CXCL2 CCL4 KNG1 IL18 CCL23 TLR2 IL1A CCR3 TOLLIP CCL2 IL10 CXCR1 CCL11 IL22 CCR7 RIPK2 CXCL3 CCL7 IL10RB CXCL6 CCR4 IL9

Column: cbm-21-083-s003.xlsx-Sheet1-Unnamed_38
Genes (84): CASP1 LY96 ITGAM IFNA1 IL5 MAPK1 IL10 APCS CD4 TYK2 MAPK8 C3 TNF TLR3 CCR5 IL17A IFNB1 STAT6 SLC11A1 RAG1 FOXP3 CXCL8 TLR5 TLR1 HLA-A GATA3 TLR4 TRAF6 CRP CD40 CD86 IL23A LYZ CCR8 IL2 NFKBIA MPO NFKB1 FASLG CD8A IL1B MX1 IL13 CSF2 TLR6 IRAK1 RIGI STAT1 IFNAR1 NOD2 RORC TBX21 TICAM1 STAT4 IL1R1 CCR4 CCR6 IL6 MBL2 TLR7 IL4 MYD88 IL18 STAT3 TLR2 CD14 IRF7 CD80 IRF3 CCL2 HLA-E CXCR3 ICAM1 TLR9 NOD1 CXCL10 IFNGR1 TLR8 CCL5 IFNG CD40LG IL1A NLRP3 JAK2

Column: cbm-21-083-s003.xlsx-Sheet1-Unnamed_39
Genes (84): SERPINE1 IGF1 APOE SREBF2 VLDLR RETN MAPK3 LIPE CCR6 IL1B RBP4 MAP2K1 CRLF2 ACSL4 LPL SLC2A4 TNFRSF1B CD3E IFNG ACSL1 MAPK9 RPS6KB1 ADIPOR2 CD36 TNFRSF1A IL6 PCK1 FASN PTPN1 IRS1 NAMPT CXCL8 AKT3 CCR4 CHUK TNF PDX1 LEPR SREBF1 JAK2 MTOR SOCS3 ADGRE1 ALOX5 LEP CCR5 IL23R OLR1 PDK2 NLRP3 IGF1R CS IL1R1 ADIPOR1 SCD LTA4H CNBP NFKBIA CXCR3 UCP1 SLC27A1 CXCR4 HK2 FABP4 CEBPA PIK3CA PPARGC1A IKBKB PPARG PIK3R1 RELA IRS2 PPARA IL18R1 ACACB CCL2 PDE3B ACACA CASP1 PYCARD TLR4 INSR ADIPOQ STAT3

Column: cbm-21-083-s003.xlsx-Sheet1-Unnamed_40
Genes (84): FRS3 ACOX1 EIF2B1 SREBF1 SOS1 PRKCI PKM KRAS GSK3A CEBPB BRAF ADRB3 DUSP14 HRAS SHC1 AKT1 RETN PPARG RRAS2 ACACA RRAS NPY GRB2 BCL2L1 RAF1 PTPN1 FOS ARAF FRS2 AEBP1 PTPRF DOK1 CBL LDLR INSR UCP1 HK2 GAB1 PRL IRS4 VEGFA PRKCZ GSK3B PDPK1 PCK2 PRKCG PIK3R2 PIK3CA SLC2A4 G6PC1 JUN ANG MTOR AKT3 IGF2 IRS1 GPD1 DOK3 RPS6KA1 GCK IRS2 PPP1CA LEP ERCC1 TG AKT2 SERPINE1 FASN NOS2 INS PIK3R1 SLC2A1 INSL3 CAP1 EIF4EBP1 IGFBP1 MAP2K1 IGF1R NCK1 MAPK1 CEBPA DOK2 FBP1 SORBS1

Column: cbm-21-083-s003.xlsx-Sheet1-Unnamed_41
Genes (84): SRC CDKN1A SMAD1 CCND1 GATA3 JUN NOS2 STAT4 MYC IFNG SH2B1 SMAD5 OSM CRK PIAS2 AKT1 NR3C1 STUB1 OAS1 PIAS1 CEBPB MCL1 SP1 SMAD2 SOCS5 FCER2 STAM PRLR FCGR1A IL4 JUNB ISG15 PDGFRA IL4R YY1 JAK1 USF1 STAT6 IL20 PTPRC PTPN11 IRF9 IL2RG PTPN1 STAT5B SOCS2 STAT1 SOCS4 GHR IL10RA JAK2 SMAD4 CEBPD IRF1 STAT3 BCL2L1 JAK3 LRG1 SPI1 PIAS3 IFNGR1 NFKB1 A2M CXCL9 STAT2 FAS F2 EPOR IL2RA SOCS3 SOCS1 IFNAR1 MPL PRL CRP CSF1R STAT5A TYK2 F2R INSR SMAD3 IL6ST EGFR GRB2

Column: cbm-21-083-s003.xlsx-Sheet1-Unnamed_42
Genes (84): DAPK1 CDKN2B CEBPB BMPR1B CADM1 FGR IKZF3 STAT5B JUN IL6 CDC42EP3 HSP90AA1 TAL1 STAT3 TLX1 MCL1 RUNX3 NR4A3 NFKB1 CDKN1B MEIS1 MLH1 CDKN1A CD34 IL4 LYL1 MN1 IL10 GRB2 CXCL8 GATA1 DKK3 LMO2 IL12A IL1R1 SFRP4 LMO1 RGS12 SHC1 SFRP2 ABL1 BAALC CDKN1C CDH13 BCR RUNX2 CDH1 BCL2 APAF1 JAK2 SOCS1 HDAC1 CXCL10 JUNB TLX3 ALOX5 RUNX1 NPM1 STAT1 SFRP5 PML IFNA1 AKT1 CSF3 CCL3 STAT5A PTEN TP53 DLC1 WIF1 MTOR HCK EGR3 FOXO3 CTNNB1 SMO RAC2 CCN2 HIC1 PRKCB GAS2L3 BTG3 SPI1 MERTK

Column: cbm-21-083-s003.xlsx-Sheet1-Unnamed_43
Genes (84): NPC1L1 PRKAA1 SREBF2 LEP OLR1 PRKAA2 PPARD LRPAP1 SORL1 APOL2 CNBP LCAT LDLR CELA3B STAB1 APOL1 CEL APOA2 IDI2 IDI1 VLDLR LRP6 INSIG2 APOF PMVK STAB2 CYP7A1 LRP12 CELA3A IL4 LDLRAP1 CYB5R3 SCARF1 ANKRA2 APOL5 CYP11A1 APOA1 APOC3 APOA4 MVD COLEC12 ABCG1 APOE TM7SF2 SREBF1 HDLBP SNX17 MVK CYP51A1 ACAA2 NR0B2 AKR1D1 CYP39A1 CYP46A1 HMGCR HMGCS1 INSIG1 STARD3 DHCR24 ABCA1 SCAP PCSK9 TRERF1 APOD LIPE MBTPS1 CDH13 OSBPL5 ANGPTL3 SOAT1 LRP1B HMGCS2 APOB FDFT1 LRP10 NSDHL CXCL16 CYP7B1 CETP DHCR7 NR1H4 OSBPL1A PRKAG2 FDPS

Column: cbm-21-083-s003.xlsx-Sheet1-Unnamed_44
Genes (84): MTDH SMAD4 TERT FZD7 TCF4 KDR E2F1 BIRC2 PYCARD GADD45B DAB2IP SMAD7 ADAM17 RB1 VEGFA BCL2L1 TP53 BID MSH2 NFKB1 CFLAR TGFB1 CCND2 TNFRSF10B TGFBR2 BCL2 HHIP CCL5 TGFA CCND1 MET IRS1 RELN CASP8 OPCML SOCS3 ITGB1 HRAS MCL1 HGF WT1 FAS BAX STAT3 TNFSF10 LEF1 BIRC5 XIAP MSH3 CXCR4 EGF GSTP1 YAP1 CDKN1A SFRP2 RUNX3 SOCS1 PTEN NRAS PTGS2 CDKN2A FLT1 EP300 DLC1 ANGPT2 CDH13 AKT1 EGFR CDKN1B PTK2 IGFBP3 PIN1 CTNNB1 FHIT FADD PDGFRA RASSF1 IGFBP1 MYC IGF2 TLR4 RAC1 RHOA CDH1

Column: cbm-21-083-s003.xlsx-Sheet1-Unnamed_45
Genes (83): APBA1 ERBB2 APC CDH13 BCL2 TGFB1 TOP2A PAX5 CLDN18 CDKN1C LGSN NFKB1 SFTPC TERT AGER DSG3 MLH1 KRT5 KRT14 AKT1 MKI67 TCF21 LCK CLCA2 CDKN2A IRF4 HGF CXCL13 SPINK1 PTGS2 FHIT CSF3 RASSF1 RASSF2 EGFR SPP1 BIRC5 DUSP6 DLC1 ANXA5 BRAF MGMT TNF CDKN2B TP53 PRDM2 MMP1 MTHFR SCGB1A1 VEGFA CDH1 HMMR STAT2 MMP9 MMD SOSTDC1 CEACAM6 GPM6A OPCML CEACAM5 RB1 KRAS AGR2 GREM1 STAT1 CXCL12 HRAS MMP12 FABP4 SFRP1 NF1 COL11A1 TOX3 CA4 SPRR1A CP CYP1B1 ERBB3 NKX2-1 CADM1 MET CLIC5 WIF1

Column: cbm-21-083-s003.xlsx-Sheet1-Unnamed_46
Genes (84): FCGR1A ALK AFF1 TNFSF13B CCND1 C1QA DAPK1 IFNG BCL6 FHIT MCL1 PTPRC TP53 MKI67 DLC1 CD5 F8 CD22 SYK MME TGFB1 SLC19A1 BCL2 MLH1 STAT4 ITPKB LRP1B CD47 ID4 CDKN1C DNTT TLR5 NCAM1 TIMP2 CADM1 SRC CD3D RBP1 NFKB1 CDKN2B CD80 VGLL4 LMO2 CD34 GSTP1 CD2 CD8A RASSF1 CD40 HIC1 PAG1 PDLIM7 HSP90AA1 TNF MS4A1 TIMP3 MYC IL6 ATM TNFRSF1B CD40LG CD79A MYOD1 TTC9 FCER2 CXCR4 CCR1 CDKN2C IRAG2 FLT3LG MYBL1 NOTCH1 BTK CDH1 CSF3 PARP1 CDH13 PTK2 MTOR ASB13 CD4 BIRC5 HRK IL2

Column: cbm-21-083-s003.xlsx-Sheet1-Unnamed_47
Genes (84): MAP2K7 MAP2K4 KRAS CHUK MAP2K6 MOS MAX CDKN2C CCNA2 ARAF CCNB1 MAPK6 SFN MAP3K1 MAPKAPK3 CDC42 CCNB2 MAPK8IP2 CDKN2D HSPB1 MAPK8 KSR1 RAF1 MAP2K2 CDKN1C FOS MAPKAPK2 MKNK1 CREBBP GRB2 CDK2 CDKN1A CCND3 ETS1 JUN PRDX6 CCNA1 MAP2K5 MAPK13 MAPK7 MEF2C CCND2 MST1 CDK4 LAMTOR3 MAPK3 RAC1 NRAS TP53 MAPK9 HSPA5 MAPK11 MAP2K1 MAP3K2 CCNE1 MAP4K1 MYC HRAS CCND1 ELK1 CDKN1B MAPK10 E2F1 MAP3K4 RB1 CDKN2A MAPK14 ATF2 SMAD4 CREB1 EGFR MAP3K3 COL1A1 CDKN2B ETS2 BRAF MAPK12 EGR1 DLK1 MAP2K3 NFATC4 PAK1 MAPK1 CDK6

Column: cbm-21-083-s003.xlsx-Sheet1-Unnamed_48
Genes (84): AKT2 RPS6KA2 MLST8 EIF4EBP2 AKT1 TSC2 PRKCB RRAGB RHOA EIF4B VEGFA RRAGD PLD1 MAPKAP1 VEGFB SGK1 STRADB RPS6 PPP2CA PIK3C3 ULK1 ULK2 CAB39L PRKCA TSC1 RPS6KA5 PIK3CB RRAGC RPS6KA1 PPP2R2B IRS1 INSR IKBKB IGF1 TP53 PRKAA1 ILK EIF4E FKBP8 TELO2 PTPA PTEN PRKAG3 PRKAB1 PRKAG2 PRKCG PRKAA2 MYO1C MAPK1 RPS6KB2 IGFBP3 RHEB PIK3CD PRKCE EIF4EBP1 INS PLD2 VEGFC FKBP1A AKT3 YWHAQ PIK3CG DDIT4L RICTOR PDPK1 MAPK3 HRAS CHUK HIF1A RRAGA AKT1S1 GSK3B DEPTOR PIK3CA PRKAG1 CAB39 MTOR STK11 PRKAB2 CDC42 RPS6KB1 HSPA4 RPTOR DDIT4

Column: cbm-21-083-s003.xlsx-Sheet1-Unnamed_49
Genes (84): CBX3 RPS5 CSDE1 MAZ PA2G4 HK2 NBN E2F1 PYCR1 DKC1 MYCN CDC25A LTA4H PIAS2 TERT TYMS TP53 PAICS RPL5 SRM RPL27A PTPA CAD ID3 CKS2 CDKN2B HNRNPA1 SRSF1 ODC1 PHB1 POLD2 PPAT ITGB1 SHMT1 TPI1 NUCLEOLIN ZFP36L1 EXOSC8 NPM1 PSMG1 GNL3 PTEN GCLC CDK4 MGST1 ATF4 APEX1 HNRNPA2B1 BAX CTSC UBE2C CHEK1 EIF4B AIMP2 SNRPB CSTB NME1 DDX39B ILK YBX3 MYCL CCNB1 MSH2 RPL23 PDK1 DDX10 MTHFD1 MAT2A NAP1L1 RPL13 FASN TOP1 RPL19 CDKN1B EIF4A1 CCT5 PCNA CCND2 ENO1 BCAT1 MYC EIF4E NOLC1 MAX

Column: cbm-21-083-s003.xlsx-Sheet1-Unnamed_50
Genes (84): TICAM1 CASP8 NFKBIA CD27 TRAF3 NOD1 CSF2 HMOX1 IL1B CD40 CFLAR TLR1 IKBKB LTBR CARD11 TNFAIP3 RHOA JUN IL1A TRADD MAP3K1 IL10 CCL2 PSIP1 LTA TBK1 TLR2 CASP1 CHUK RELB NFKBIE FASLG ICAM1 IRF1 BIRC2 TNF TNFRSF1A IL1R1 IKBKG IKBKE MALT1 TLR6 CCL5 IFNG CXCL8 EGR1 TNFRSF10A IFNA1 TRAF2 TLR9 BCL2A1 FADD TLR4 BCL10 RELA BCL3 STAT1 EGFR AGT REL RAF1 TIMP1 TNFRSF10B FOS CSF1 NFKB2 TNFSF14 BCL2L1 RIPK1 IRAK1 TICAM2 IRAK2 NFKB1 ATF1 MYD88 F2R CSF3 TRAF6 BIRC3 TLR3 TNFSF10 NFKBIB AKT1 ELK1

Column: cbm-21-083-s003.xlsx-Sheet1-Unnamed_51
Genes (84): RIPK1 AGT PSIP1 CARD11 TBK1 IRAK2 TNFAIP2 IFNG CD40 IRAK1 BCL2A1 REL IKBKG STX11 LTA TNFRSF10A TLR3 TRAF3 MYD88 TNF TLR2 RAF1 CFLAR CD83 CSF2 IL1R1 TNFAIP3 TLR1 TRAF2 TLR6 FADD EGFR NFKBIA STAT1 IL10 ELK1 TNFRSF1A NFKB2 AKT1 CASP8 ICAM1 CXCL8 LTBR TRAF6 CCL5 CSF3 RELB FOS CXCL2 NOD1 TIFA NFKB1 TLR4 HMOX1 ATF1 IL1A BIRC3 CASP1 MALT1 EGR1 IKBKB TICAM1 TIMP1 TNFRSF10B JUN TRADD IFNA1 IL1B BIRC2 TNFSF10 MAP3K1 CCL20 CCL2 IRF1 BCL2L1 FASLG RELA BCL3 NFKBIE CHUK CSF1 RHOA CXCL3 TLR9

Column: cbm-21-083-s003.xlsx-Sheet1-Unnamed_52
Genes (84): IL2RA CCL5 IL1R2 NFKB2 CXCL1 ICAM1 LTA AKT1 INS CD83 SELP REL STAT3 PTGS2 GADD45B CCL2 CSF3 LTB CSF1 IL2 NCOA3 MMP9 RELB TNFRSF1B PDGFB CCND1 SOD2 CCL11 IL6 STAT5B PLAU BCL2L1 FASLG NFKB1 EGFR CCL22 CSF2RB TNF CXCL10 CFB CCR5 CXCL8 EGR2 IL12B FAS CXCL2 STAT1 ADM SNAP25 IL1B TP53 TNFSF10 MYC F8 CSF2 IFNB1 TRAF2 C3 SELE NQO1 NR4A2 IL15 BCL2A1 IL1RN NFKBIA CDKN1A VCAM1 BIRC3 IRF1 IL1A CD40 CD80 ALDH3A2 F3 XIAP IFNG MAP2K6 RELA BIRC2 MYD88 CD69 AGT IL4 CXCL9

Column: cbm-21-083-s003.xlsx-Sheet1-Unnamed_53
Genes (84): GAL RAMP3 ADIPOQ GHSR MCHR1 NMUR1 NMU CRHR1 CCKAR IAPP HCRTR1 NMBR NPY GLP1R SSTR2 PTPN1 IL6 TNF SIGMAR1 GCG IL6R PRLHR CNR1 NR3C1 GH1 POMC CLPS CARTPT GCGR NMB PYY IL1B PPARG OPRK1 BRS3 NTRK2 NPY1R BDNF GH2 SST ATRN TRH MC3R THRB GHRL HRH1 NTS ADRB1 CALCR UCN ADCYAP1R1 CALCA HCRT DRD1 CPE DRD2 GRPR PPARGC1A HTR2C LEPR APOA4 IL1A ADCYAP1 INSR GRP CNTFR ADIPOR1 CPD IL1R1 OPRM1 GHR GALR1 INS AGRP LEP SORT1 C3 CCK ADRA2B ZFP91 UCP1 PPARA NTSR1 ADIPOR2

Column: cbm-21-083-s003.xlsx-Sheet1-Unnamed_54
Genes (84): NFKBIA TGFB1 HIC1 FOXD3 TP53 VHL KITLG AKT1 ELK1 KRAS MGMT BAX MEN1 ZHX2 E2F1 HRAS CCND1 APC NRAS CDKN2A BRCA1 TSC1 MYB BCR MYCN JUN NFKB1 STAT3 RASSF1 CDK4 FOS SMAD4 MET IGF2R RUNX1 WT1 CTNNB1 PRKCA CDKN3 BCL2L1 RB1 EGF XRCC1 BCL2 CDKN1A CDKN2B STK11 MLH1 NF1 HGF BRCA2 RET TP73 NF2 CASP8 ABL1 KIT JUND TNF ETS1 WWOX ESR1 SERPINB5 ATM S100A4 JUNB ERBB2 RAF1 SRC MYC PML MDM2 RUNX3 SH3PXD2A CDH1 PIK3C2A RARA JAK2 PIK3CA MCL1 REL MOS FHIT ROS1

Column: cbm-21-083-s003.xlsx-Sheet1-Unnamed_55
Genes (84): EGR1 E2F3 JUN CCNG1 CHEK1 CDK1 BCL2A1 TNF CCNH BTG2 SIAH1 TNFRSF10B PRKCA PPM1D MYOD1 MSH2 PRC1 TP53BP2 MDM2 HDAC1 CCNB1 TNFRSF10D ADGRB1 TP63 MLH1 CDK4 FAS WT1 CASP2 HK2 E2F1 EGFR MCL1 KAT2B PCNA FASLG RPRM XRCC5 NFKB1 TP53AIP1 MDM4 CDC25C IL6 CHEK2 PIDD1 SIRT1 STAT1 PTEN FOXO3 KRAS BRCA1 BIRC5 TRAF2 IGF1R GML CCNE1 BRCA2 DNMT1 SESN2 EI24 TADA3 BID BBC3 BAX TSC1 BCL2 FADD CDC25A CDKN2A RELA CASP9 APAF1 ESR1 RB1 ATR GADD45A CRADD ATM TP53 TP73 PTTG1 NF1 MYC CDKN1A

Column: cbm-21-083-s003.xlsx-Sheet1-Unnamed_56
Genes (84): FCER1G ANXA1 AXL CRP NOD1 AGER RHOA CSF1 CLEC7A PTEN TLR9 WNT5A CSK CD47 FYN CRK MARCO PLA2G5 COLEC12 TNF CEACAM3 RAC2 MAPK14 RAB7A ITGAM RALA CNN2 MSN TLR3 SIGLEC11 ADIPOQ MBL2 CALR PROS1 TGM2 PIP5K1A FCGR2B MYD88 RALB MIF RAPGEF3 GULP1 TICAM1 VAV1 SIGLEC1 CD36 RAC1 C3 SFTPD CSF2 CYP2S1 CLIC4 PECAM1 FCGR2A PLD1 CD44 DOCK2 MFGE8 IL33R RAB5A ITGB2 PLA2G4A WAS LYN DOCK1 TNFSF11 SCARB1 SERPINE1 STX18 FAS SIRPB1 PLD2 ITGAV MERTK STAB2 FCGR1A MCOLN3 ELMO1 CR1 CD14 VAMP7 IFNG SYK PRKCE

Column: cbm-21-083-s003.xlsx-Sheet1-Unnamed_57
Genes (84): APC TLR4 TSC1 MTOR SHC1 IGF1 PDK1 FKBP1A PRKCZ CSNK2A1 WASL SRF FOXO1 NFKBIA PIK3R2 GSK3B PRKCA EIF4EBP1 PDPK1 FASLG ILK PTK2 PAK1 PDK2 MAPK14 GRB2 TSC2 FOS CDKN1B PABPC1 MTCP1 HRAS MAPK1 PIK3CA CASP9 TCL1A GRB10 BAD SOS1 FOXO3 IGF1R RAF1 EIF4B RASA1 BTK YWHAH CTNNB1 GJA1 PIK3R1 AKT2 HSPB1 CHUK RHEB IRAK1 MYD88 EIF2AK2 PTEN ADAR CD14 RBL2 RAC1 MAP2K1 NFKB1 ITGB1 RPS6KA1 CCND1 CDC42 IRS1 PIK3CG MAPK3 EIF4G1 AKT1 JUN PDGFRA AKT3 RHOA TIRAP ELK1 EIF4E MAPK8 PTPN11 RPS6KB1 PRKCB TOLLIP

Column: cbm-21-083-s003.xlsx-Sheet1-Unnamed_58
Genes (84): TGS1 PPRC1 FABP6 CYP4A11 ADIPOQ SMARCD3 FABP3 HMGCS2 RXRA NCOA3 GK ACOX3 CHD9 FABP4 UCP1 OLR1 SCD LPIN1 CREBBP PTEN SLC22A5 PPARG SORBS1 FGR SLC27A2 ACADL CPT1A APOA5 DGAT1 PPARGC1B ACSL1 ACAA2 CYP27A1 RXRG EHHADH APOC3 PPARGC1A ACSL4 ACADM FABP1 CPT1B SLC27A4 SRC SLC27A1 APOE NR1H3 ANGPTL4 PDPK1 PLTP ACSL5 FADS2 HELZ2 ECH1 PPARD RXRB PPARA CLU MED1 FABP7 ETFDH FABP5 MMP9 PCK1 HIF1A KLF10 CREB1 TXNIP CPT2 SLC27A5 PCK2 LPL CYP7A1 CD36 EP300 MLYCD ILK SIRT1 NCOA6 FABP2 APOA1 ELN ACOX1 SLC27A6 ACSL3

Column: cbm-21-083-s003.xlsx-Sheet1-Unnamed_59
Genes (83): BMAL1 APC TIMP2 LOXL1 MKI67 NKX3-1 GSTP1 CASP3 AR CCND1 DDX11 RASSF1 MAX NDRG3 CAMKK1 HMGCR PPP2R1B MTO1 PTGS2 ACACA MAPK1 CDKN2A DLC1 IL6 DKK3 NFKB1 IGF1 EDNRB CAV2 PTEN MGMT SUPT7L EGFR PES1 CCNA1 RARB CAV1 SOCS3 SOX4 PRKAB1 STK11 VEGFA GNRH1 MSX1 BCL2 TFPI2 CAMSAP1 IGFBP5 GPX3 PDPK1 PTGS1 SFRP1 SLC5A8 RBM39 KLHL13 ETV1 TMPRSS2 AKT1 TGFB1I1 HAL TIMP3 TP53 SREBF1 SHBG ERG TNFRSF10D CDH1 FASN PDLIM4 KLK3 SCAF11 FOXO1 USP5 LGALS4 NRIP1 CREB1 ECT2 CCND2 CLN3 EGR3 DAXX ZNF185 GCA

Column: cbm-21-083-s003.xlsx-Sheet1-Unnamed_60
Genes (84): CCL3L1 CD40 CSF2 LTA FASLG STAT3 DGKZ BTLA CD70 LEP IL2 CMA1 NFATC1 TNFSF14 IL10RA TNFRSF10A IL2RA CTLA4 DGKA STAT6 NFATC3 EOMES CCR4 FOXP3 NOTCH1 IL5 ICAM1 CDK4 TNFRSF14 TNFRSF8 IL15 IL1A ICOS EGR3 EGR2 TBX21 IL4 JAK3 PRF1 ING4 IL7R IFNG RNF128 FOXP2 PTGS2 FOXP1 TNFSF10 NFATC2 IL31 IL10 IL17A TNFRSF4 LGALS3 ITCH CDK2 CD28 CBLB TNFSF8 IL2RB FAS CD27 TNFRSF18 IL6 IL13 IRF4 SELL ITGA1 JAK1 JUN CD40LG PTGER2 GATA3 HDAC9 PRKCG TNFRSF9 LAT FOS NFKB1 NHLH2 MEF2A TGFB1 CSF1 PDCD1 GZMB

Column: cbm-21-083-s003.xlsx-Sheet1-Unnamed_61
Genes (84): KIF2C CCR6 HAVCR2 IL1R2 TOX ASB2 TLR4 RELB SOCS1 CCL5 IL1R1 IL33R FOSL1 IL21 FASLG RUNX1 NFATC2 IL17RE CHD7 IFNG IKZF2 IL18 PTGDR2 IRF8 IL2RA CACNA1F POU2F2 NFATC1 CCL7 ID2 SOCS5 NR4A1 CCR4 IL18RAP RORC IL5 LRRC32 IGSF6 RORA TP53INP1 RUNX3 HOXA3 GFI1 IRF4 IL18R1 TBX21 TNFRSF9 STAT4 MAF IL9 EOMES MYB HOPX CEBPB HOXA10 UTS2 ICOS IL13 JAK1 TNFSF11 GATA3 CCR5 PERP TGIF1 IL4R GATA4 IRF1 STAT6 STAT1 ZBTB7B IL2 FOXP3 IL4 IL12B TLR6 IL13RA1 PPARG CCR3 IL12RB2 TNF REL PKD2 NR4A3 IL17A

Column: cbm-21-083-s003.xlsx-Sheet1-Unnamed_62
Genes (84): TLR6 BLNK SOCS1 IL13 CD7 IL5 CD3E IFNG IRF4 CCR5 TLR9 FASLG CD3D DPP4 IL10 BLM CXCR4 IL4 FOXP3 MS4A1 TLR2 IL12RB2 AICDA CCR3 CD28 CD8B VAV1 BCL2 NCK1 PTPRC IL1B CX3CL1 CD47 CCL3 TLR4 IL4R EGR1 CXCL8 IL12A IL12RB1 CD27 IL7 IL2 IL18R1 CD40LG CSF2 IL15 CD3G IL6 CD80 LAG3 APC MAP3K7 LCK CCR2 MICB TNFSF14 CXCR5 CD2 FAS ADA CXCR3 IL11 CD81 IL12B RIPK2 TLR1 CD1D CD276 CD5 IL3 IL2RA CD274 CD4 TGFB1 RAG1 CD8A IL18 CCR1 CD40 CCR4 CD86 ICOSLG NOS2

Column: cbm-21-083-s003.xlsx-Sheet1-Unnamed_63
Genes (83): TGFB1 PDGFB TGIF1 PLAU TGFBI TGFB2 SMAD1 IFRD1 UBASH3B ACTC1 BMPR1A STK38L FSTL3 ENG BMP5 LTBP1 SMAD3 GDF3 DCN AMH LEFTY1 IGFBP3 STAT1 AMHR2 BMP1 SMAD2 NOG BMPR2 TNFSF10 ACVR2A CDKN1B CDKN2B IGF1 SOX4 SMAD5 TGFBR1 BMPER KANK4 TGFBR2 TGFB3 ACVR1 COL1A1 BMP4 SMAD6 JUNB GDF7 BMP2 GDF5 GADD45B EGR2 ID2 ACVRL1 IL6 THBS1 BAMBI ATF4 PMEPA1 TGFB1I1 SMAD7 CDKN1A HERPUD1 TGFBR3 BGLAP GSC COL1A2 INHA FGF2 GDF6 SMAD4 GDF2 FAS ID1 BMP6 NODAL BMP3 MYC SMURF1 EMP1 CHRD BMP7 KLHL24 BMPR1B SERPINE1

Column: cbm-21-083-s003.xlsx-Sheet1-Unnamed_64
Genes (84): IL6 INHBA ATF4 ENG COL1A2 TGFB1I1 LTBP2 NODAL SMAD2 GDF3 TGFB3 GSC NOG IGFBP3 INHA GDF6 BMPR2 ACVR1 RUNX1 LEFTY1 BMP4 MECOM TGFBRAP1 TGFB1 JUN CHRD TGFBI IFRD1 GDF7 TNFSF10 IGF1 TGFBR1 GADD45B BMP2 DLX2 PLAU ID1 BMPR1B SMAD3 MYC BMP7 BMP1 BMPER AMH ID2 BMP3 THBS1 SOX4 GDF5 FOS SMAD1 SMAD4 DCN SMAD7 BMP6 BAMBI BMPR1A HERPUD1 STAT1 SMAD5 TGFBR2 EMP1 ACVR2A TGFBR3 LTBP1 CDKN1A AMHR2 SERPINE1 TGIF1 INHBB GDF2 CDKN2B BGLAP HIPK2 SMURF1 PDGFB FST ACVRL1 TGFB2 BMP5 COL1A1 JUNB CDKN1B TSC22D1

Column: cbm-21-083-s003.xlsx-Sheet1-Unnamed_65
Genes (84): E2F4 PTGS2 TNFSF10 PTHLH MYC ACTA2 NOTCH1 TGFBR2 MAPK14 CEBPB VEGFA FOS MBD1 ENG BCL2L1 ID2 RHOB PDGFA MMP2 AR RYBP IFRD1 HES1 CREBBP PLG HMOX1 TGFB2 THBS1 ATF3 MAP3K7 HEY1 RBL1 SMAD6 PTK2 SHH PPARA NFIB SP1 RHOA ACVR1 MAPK8 SNAI1 SMAD3 AIPL1 EPHB2 DNAJA1 EMP1 GTF2I PTK2B SMAD5 RAD21 KLF10 RUNX1 SOX4 CDKN1B ID3 HERPUD1 SMAD1 MSX2 S100A8 CTNNB1 CREB1 CDC6 BACH1 CRYAB BRD2 SERPINE1 AGT BDNF GLI2 GADD45B IL10 ID1 FURIN ACVRL1 RARA FN1 BHLHE40 NFKBIA ATF4 TXNIP EP300 MYOD1 SREBF2

Column: cbm-21-083-s003.xlsx-Sheet1-Unnamed_66
Genes (84): STAT4 IL4 TLR6 ICOS IL12RB2 IL3 GFI1 IL5 TNF BCL6 TNFSF4 CD86 SOCS1 STAT1 TLR4 SPP1 FASLG LTA IFNG SLC11A1 MAPK8 IL6R CCR3 CCL5 CXCR3 IL24 IL4R CD40LG SOCS5 IL12B IL6 TNFRSF8 IL13RA1 CSF2 IRF1 IL7R TYK2 IL27 IL2RA CD4 VEGFA CCR4 CEBPB JAK1 IL18 TBX21 NFATC1 IL15 TGFB3 IL27RA IL33R CREBBP LAG3 IL10 GATA3 HAVCR2 IL13 PTPRC IL1R1 IL2 IRF4 IL25 LAT EBI3 SFTPD CCL7 IL9 NFATC2 STAT6 PCGF2 CCR5 JAK2 CTLA4 TNFRSF9 PTGDR2 IL18R1 CCR2 CD80 CD28 IL7 MAF YY1 CD27 CCL11

Column: cbm-21-083-s003.xlsx-Sheet1-Unnamed_67
Genes (84): CXCL5 CXCL12 IRF4 SOCS1 NFKB1 IL9 IL5 IL7R IL2 JAK2 IFNG IL6 CXCL2 JAK1 IL1R1 CCL22 IL27 TRAF6 TLR4 CCL20 IL12RB1 CEBPB CSF3 IL17D IL4 IL23A IL17RC STAT4 CCR4 ICOS CD34 STAT6 CXCL1 CXCL8 SOCS3 CXCL6 IL18 CD28 RUNX1 IL17C IL17RB IL17RE IL12RB2 TNF IL17A ICAM1 CD8A FOXP3 IL23R STAT3 TBX21 IL1B CCR2 IL6R RORC NFATC2 IL12B CCL7 ISG20 CCL2 CD4 IL22 CLEC7A STAT5A IL15 S1PR1 IL10 IL17RA CCL1 IL3 MMP9 CCR6 IL13 CSF2 IL17F GATA3 TGFB1 CX3CL1 RORA SYK IL21 IL25 CD40LG MMP3

Column: cbm-21-083-s003.xlsx-Sheet1-Unnamed_68
Genes (83): RHOA JAM3 CLDN9 CASK ARHGEF2 SMURF1 PATJ MARK2 CLDN3 CLDN8 PRKCI CGN MAGI2 AFDN F11R PALS1 CTNNA1 CLDN5 CLDN19 GNAI1 RAC1 ACTN1 CTTN CLDN16 IGSF5 ASH1L MAGI1 MPDZ TJP3 JAM2 PRKCZ PARD6A YBX3 PECAM1 SPTA1 PARD3 OCLN CDK4 CRB1 ACTN3 ACTN2 CLDN17 CLDN7 CRB3 CLDN12 CD99 TJP1 EPB41 CLDN18 LLGL1 CLDN6 CLDN2 ICAM1 CLDN10 CSNK2B HCLS1 CTNNA2 LLGL2 PARD6B CSNK2A1 MAP3K20 ESAM CTNNB1 SYMPK CLDN14 CTNNA3 CLDN1 PTEN SPTAN1 SPTB TJAP1 CDC42 CLDN11 CLDN15 ILK VAPA ICAM2 CSNK2A2 TIAM1 TJP2 CLDN4 AMOTL1 ACTN4

Column: cbm-21-083-s003.xlsx-Sheet1-Unnamed_69
Genes (84): TNFRSF21 TNFRSF14 BAG4 CAD TNFRSF4 TRAF3 TNFSF10 TNFRSF10A TNFSF18 TNFAIP3 PAK2 TNFRSF18 TNFRSF13B TNFRSF11B TNFSF9 TNFRSF1B TRAF1 TNFRSF10C FAS PRKDC IKBKG CD40 TRADD LTA TNF CD40LG EDA2R SPTAN1 ARHGDIB PGLYRP1 TNFSF15 TNFRSF8 TNFSF13 JUN TRAF2 TNFSF11 CD70 LMNB1 TNFRSF13C CASP8 TNFRSF10B ELP1 DUSP1 TNFRSF6B TNFRSF25 NFKB1 TNFSF13B PARP1 CHUK RB1 LTB NGFR NFKBIA TNFRSF11A FADD PAK1 TNFRSF10D MAP2K4 AGFG1 MAP3K1 TNFRSF12A CRADD TNFRSF17 TNFRSF19 MAPK8 CD27 LMNB2 CASP2 RELT TNFRSF9 TNFRSF1A TNFSF8 CASP3 FASLG PSMG2 LTBR IKBKB MAP3K7 MADD LMNA TNFSF12 TNFSF14 DFFA TNFSF4

Column: cbm-21-083-s003.xlsx-Sheet1-Unnamed_70
Genes (84): MYD88 CASP8 CD86 TLR10 NR2C2 MAP2K4 TLR1 UBE2N PELI1 FADD CXCL10 MAP3K7 TICAM1 REL TLR7 IKBKB HSPA1A BTK HMGB1 NFKBIA PPARA MAP2K3 IL12A TLR5 TLR6 TLR8 PRKRA TOLLIP CXCL8 NFKBIL1 TAB1 TBK1 IL2 ELK1 LTA TICAM2 TLR9 MAPK8IP3 CD80 EIF2AK2 CSF3 LY86 IL10 NFKB2 TLR2 JUN IRF1 LY96 HSPD1 PTGS2 MAP3K1 MAPK8 IFNB1 CCL2 MAP4K4 SARM1 TLR3 TRAF6 TIRAP FOS CHUK CD14 IFNG TLR4 SIGIRR IL1A IL6 ECSIT TNF IRAK4 TNFRSF1A CD180 NFKB1 IFNA1 NFRKB CSF2 RIPK2 IRAK2 CLEC4E IL1B IRF3 RELA HRAS IRAK1

Column: cbm-21-083-s003.xlsx-Sheet1-Unnamed_71
Genes (84): TLR4 CD44 CD80 PRF1 THBS1 CD8A MMP9 TNFAIP3 PECAM1 CD40LG IL2RA CCL2 CXCL8 MS4A1 COL1A2 TGFB2 TNFSF10 CCR5 TGFB1 ICAM1 GZMB CCL11 CASP1 IL3 IL6 IL32 CD86 MMP7 CCR7 CXCR3 CCN2 IFNG TLR9 TNF CCL5 FAS NOS2 CXCL11 GZMA CCL3 IL12A PSMB9 TIMP1 CCL4 CXCL9 IL1B MMP1 STAT1 CXCL10 IL2 CTLA4 STAT4 ITGA2 BMP7 THBS2 FASLG VEGFA TLR3 CD40 TAP1 CCR3 CD28 CASP8 CD14 TGFB3 CASP3 CX3CR1 IL5 CXCR4 IL4 IL10 ADAM17 NFKB1 IL13 CCR2 MMP2 ITGAE STAT6 VCAM1 IL16 C3 CSF2 FCGR1A ITGAM

Column: cbm-21-083-s003.xlsx-Sheet1-Unnamed_72
Genes (84): CXCL12 CDKN2A HTATIP2 HRAS TCF20 MTA1 HPSE MTSS1 VEGFA IL1B TP53 SYK TNFSF10 MYCL TIMP4 FXYD5 CXCR2 SERPINE1 FGFR4 CCL7 CD82 TIMP2 METAP2 CDH6 KISS1 HGF KRAS EPHB2 FAT1 RPSA TIMP3 SMAD2 ETV4 MCAM KISS1R MMP10 SMAD4 IGF1 CDH11 MMP9 SET BRMS1 NR4A3 TGFB1 RORB SRC ITGB3 PTEN RB1 IL18 CXCR4 SSTR2 CTBP1 DENR PNN CTSL NF2 MMP11 COL4A2 PLAUR MDM2 MMP13 CDH1 CD44 MMP7 MYC CST7 FLT4 CTNNA1 CHD4 TSHR MMP2 TRPM1 NME4 ITGA7 APC MMP3 GNRH1 FN1 CTSK MGAT5 EWSR1 NME1 MET

Column: cbm-21-083-s003.xlsx-Sheet1-Unnamed_73
Genes (84): FLT3 IGF2R BLK KIT HCK INSRR FRK JAK1 PDGFRB FGFR4 CSF1R KDR MATK IGF1R NTRK3 ALK FES ROS1 TXK ERBB3 MERTK PTK2B ITK FGFR3 EPHB3 FGFR2 FLT4 MUSK EPHA7 BTK DDR1 JAK3 EPHB2 PTK7 FLT1 TNK2 EPHA5 LCK FGFR1 EPHA4 MET NTRK2 FYN ROR2 TYK2 DDR2 EPHB1 FGR PTK2 SRC TEK ABL2 PTK6 RYK ERBB4 YES1 ERBB2 MST1R EPHA1 TYRO3 AXL TIE1 EPHA8 ABL1 LYN NTRK1 EPHB4 ROR1 ZAP70 EPHA3 EPHA2 CSK JAK2 SYK EGFR FER PDGFRA RET INSR TEC SRMS LTK EPHB6 TNK1

Column: cbm-21-083-s003.xlsx-Sheet1-Unnamed_74
Genes (84): MAP2K1 PPP3CB PIK3CB PLA2G4B PLA2G2E PLA2G10 PLA2G2F PLCG1 VEGFC GRB2 SPHK1 MAPK13 PLA2G3 HSP90AA1 AKT1 MAPK1 VEGFD CASP9 SHC2 NOS3 NFAT5 PLA2G2A PIK3CG MAP2K2 NRP1 MAPKAPK2 KDR NFATC1 ARNT HIF1A PPP3CA PLA2G2D PIK3R2 AKT3 CAV1 RAF1 VEGFB PPP3CC PTGS2 MAPKAPK3 PIK3CA RAC1 BAD MAPK14 PLA2G12B SRC SPHK2 PLA2G1B CDC42 NRAS HSPB1 PTK2 PLA2G4A PXN PLA2G6 RAC2 FLT4 PLA2G12A KRAS PGF PRKCA HRAS AKT2 SH2D2A PRKCB MAPK11 PPP3R1 NFATC2 PDGFC NFATC4 PPP3R2 PRKCG PLA2G5 FLT1 NFATC3 MAPK12 PIK3R1 PIK3R3 PIK3R5 PIK3CD PLCG2 MAPK3 NRP2 VEGFA

Column: cbm-21-083-s003.xlsx-Sheet1-Unnamed_75
Genes (84): FZD4 DAAM1 TCF7 CTBP1 FZD9 FZD5 LRP5 PORCN SFRP4 WNT4 CYP4V2 FOSL1 SOX17 DVL1 WNT7A WIF1 LEF1 PPARD CCND2 WNT2B BOD1 FRZB RUVBL1 NFATC1 MYC CHSY1 NLK DKK1 MAPK8 FZD2 SFRP1 PRICKLE1 WNT3 HSPA12A SKP2 WNT6 AXIN2 DAB2 KREMEN1 FZD3 FZD8 MTFP1 WNT2 MMP7 WNT3A CTNNBIP1 WNT9A BTRC CXADR WNT11 JUN AXIN1 WNT5A DVL2 WNT1 FZD1 NKD1 MTSS1 FGF4 CALM1 LRP6 PRMT6 FRAT1 PITX2 WNT10A FZD6 RHOA CTNNB1 EP300 WNT5B CCND1 WNT8A DKK3 FZD7 NAV2 WNT7B TCF7L1 VANGL2 CSNK1A1 MT1A FBXW11 CCN4 APC GSK3B

Column: cbm-21-083-s003.xlsx-Sheet1-Unnamed_76
Genes (84): FZD2 NLK CSNK1A1 FOSL1 EP300 KREMEN1 CCN4 DKK1 RUVBL1 CCND1 CXXC4 WNT7A FZD8 WNT2 LRP5 DIXDC1 MMP7 WIF1 TLE1 FOXN1 WNT4 JUN RHOU FBXW4 MAPK8 WNT5A WNT6 PORCN CTNNB1 FZD6 FZD3 CCND2 WNT11 TLE5 FZD7 FBXW11 WNT9A FZD1 FRAT1 CTBP1 GSK3B TCF7 WNT2B PPARD PITX2 WNT7B FZD9 FGF4 DAAM1 CTNNBIP1 RHOA SFRP4 WNT5B DVL1 WNT16 PYGO1 GSK3A LEF1 DAB2 FZD5 WNT10A TCF7L1 BTRC SFRP1 WNT3A AXIN1 NFATC1 APC FZD4 WNT8A PRICKLE1 NKD1 FRZB WNT1 WNT3 AXIN2 VANGL2 BCL9 LRP6 MYC CSNK2A1 DKK3 SOX17 DVL2

Column: cbm-21-083-s003.xlsx-Sheet1-Unnamed_77
Genes (84): CDON GJA1 FN1 FGF7 FST MMP7 IGF1 PPARD EGFR WNT9A NANOG ID2 BGLAP SOX2 FGF4 IGF2 IRS1 PLPP3 IL6 TCF7L2 WNT5A FGF20 PDGFRA TGFB3 TCF4 LEF1 CEBPD PLAUR TBXT CDH1 RUNX2 TCF7 FOSL1 CACNA2D3 AXIN2 DPP10 SFRP2 SMO PTCH1 FGF9 BTRC MYC KLF5 TWIST1 TLE1 TCF7L1 SIX1 JAG1 DKK1 MET NTRK2 CDKN2A PTGS2 WNT3A ANTXR1 ABCB1 LRP1 GDF5 MMP2 BIRC5 VEGFA SOX9 NRCAM CCND2 BMP4 CCND1 NRP1 PITX2 FZD7 CCN2 EGR1 CCN5 POU5F1 CUBN EFNB1 MMP9 CD44 CCN4 AHR ANGPTL4 DAB2 GDNF DLK1 ETS2

Column: cbm-21-083-s004.xlsx-Sheet1-Table_S3_Function_Number_of_DEGs_and_Cluster_information_of_epigenetic_regulators; cbm-21-083-s006.xlsx-Whole-Network-Table_S5_Information_of_nodes_in_epigenetic_regulatory_network
Genes (297): KMT5A MORF4L1 BRPF1 SMARCC1 CHD1 JADE1 TET3 DNAJC2 SRCAP MTA2 CDC34 PHF13 MYBL1 KDM2A HDAC9 KAT8 ZZZ3 SETD7 KAT5 EPC1 PHF12 FXR1 ALKBH1 SPIN1 MIER3 TET1 ING5 PHF20 HDAC3 KDM7A EZH1 ING3 CREBBP BRD3 PHF20L1 UHRF1 CHD7 CXXC1 IDH2 EP400 DMAP1 TTF1 RCOR1 MYBL2 PRDM1 AKAP1 BPTF CHD9 SCMH1 RAI1 MSANTD2 PRDM11 ELP3 SIRT1 PHF2 MGMT MSH6 SMARCA5 PYGO2 PYGO1 MIER1 GATAD2A JADE3 HDAC2 ATRX L3MBTL2 NSD3 DR1 EHMT1 FTO HDAC1 KDM2B ARID4A SMARCA2 TCF20 ACTL6A TRIM28 HDAC5 CLOCK ATAD2B FMR1 SMYD2 MECOM HDAC8 BRD2 IDH1 UHRF2 G2E3 BAZ1A INTS12 SETD6 CBX7 YEATS2 CDC5L KMT5B KMT2A HDGF CDYL KDM4B ZMYND8 ITIH4 EZH2 SIRT7 BRD7 DNMT1 TCF19 SETD2 HDAC4 HDAC10 SP140L CHD6 TRIM37 RBBP7 SUV39H1 PHF23 CDY2B SIRT4 FXR2 MBD5 KDM5C ATAT1 METTL14 ASF1B ZCWPW1 MSANTD4 CBX5 ING2 BRWD1 CAMKMT SP140 MBTD1 NCOA1 METTL3 PHF11 MYB GTF3C4 ING1 JARID2 PRDM2 DPF1 YTHDF2 TACC2 PRMT1 PCNA PHF21A WDR5 BAZ2A CBX4 JMJD1C KMT2C NSD1 TET2 MLLT1 MIS18BP1 ARID4B TDRD3 L3MBTL1 PRDM4 SP100 TADA2A KDM5B KDM1A TP53BP1 SMN1 CBX6 YEATS4 PRMT2 ING4 ZNHIT1 MBD3 RCOR3 BRD4 MTA3 MLLT3 MECP2 MYPOP MYSM1 ASXL2 ORC1 RERE LBR KDM4A KMT5C SGF29 ASH1L SND1 DNMT3A HDAC11 KMT2E PHIP SETDB2 MIDEAS JADE2 BRD10 YWHAE PRDM15 SNAPC4 MLLT10 SETDB1 MBD2 NCOR2 DIDO1 CDYL2 BRD1 MORF4L2 ATAD2 SIRT2 TADA3 EPC2 PRDM8 CBX3 KDM3A PBRM1 SMYD3 SMARCA1 TDRKH MBD4 DNAJC1 MTA1 SETD1A TADA2B CHD3 SFMBT1 CBX1 MSANTD3 PRMT5 CBX2 SETMAR KDM3B TDRD7 RUVBL1 ALKBH5 BAZ1B TERF2 SETD3 HDGFL3 HAT1 HDAC6 PSIP1 RIOX1 PHF14 NCOR1 EP300 DYSF PHRF1 DPF2 RSF1 BAHD1 RBBP4 ALKBH3 EHMT2 TAF3 TRIM33 SMARCA4 UBR7 PRMT7 TDG SIRT5 CARM1 BRWD3 KAT7 KDM6A KDM4C DPF3 GLYR1 SUV39H2 NCOA2 SIRT3 TACC1 MPHOSPH8 SETD1B SP110 MEAF6 KDM6B BAZ2B MLLT6 SMN2 KAT2B PHF5A HDGFL2 ZMYND11 SMYD5 SCML2 TERF1 CHD8 SETD5 MTF2 SIRT6 CRAMP1 BRD8 BRD9 GATAD2B SMARCC2 NDEL1 MIER2 ZGPAT TRERF1
